Paper: PMC7887195
Gene lists read by software from the paper's tables and supplementary files (Rummagene). Names were converted to human gene symbols, whatever the organism studied; row order is not kept.

Column: 41525_2021_Article_173.nxml--Gene_name
Caption: in different genes. Specifically, WES identified three homozygous variants: c.863 G > C (p.Pro288Arg), c.**1**  Summary of patients clinical information and list of clinically relevant mutations in a range of rare genetic diseases in BangladeshDHHGNPTABc.2972dupT;p.Met991Ilefs*BBS1SURF1c.792_793delAG; p.Arg264 Serfs*AP4B1
Genes (5): AP4B1 BBS1 DHH GNPTAB SURF1
